Paper: PMC7474783
Gene lists read by software from the paper's tables and supplementary files (Rummagene). Names were converted to human gene symbols, whatever the organism studied; row order is not kept.

Column: 7958362.f1.xlsx-count-Source_Gene
Caption: Supplementary Table 1: the different expressed circRNAs in ESCC  Click here for additional data file
Genes (1919): YWHAE NBAS KATNAL1 ZDHHC5 PPP1R9A ALMS1 HOOK3 TBC1D14 ZNF644 LMBR1L ABLIM1 PAIP2 ATP10A MVP KPNA1 CCT3 BAZ1A POLI DAB2 ZNF680 PARP8 FILIP1L CTCF CADPS2 ATRX FAF1 CAP1 FNDC3B REV1 STX17 HERC4 MTNAP1 GLIS2 SLC2A13 SKIL DISC1 PAK1IP1 PHIP SUSD6 PRKAB1 FNDC3A RFC4 ZFAND6 UBE2Q2 GOLM2 ARAP2 NFE2L2 TRMT2B YY1AP1 GAPVD1 GKAP1 HOMER1 HLCS MARCHF6 GAS7 NFIX CPT1A ZBTB40 SEC11A LRRFIP2 YTHDF2 TAX1BP1 CACTIN ABI3BP NIPBL CACNB2 CSRNP2 NECTIN3 TSHZ1 SLC20A2 SPG7 NOL10 NPAS3 NRIP1 IFT81 YAF2 TEX2 AASS ANO6 CLIP2 ARNT IRAK3 CAMSAP2 CDIN1 KTN1 MNAT1 ATG7 SLC35D2 PSMD5 RGS12 NSD2 ZNF121 ADSS2 HIPK3 CRAMP1 ATAD2B WDR1 DENND1B ADGRB3 TRPS1 SWAP70 GTF2F2 PRRC2C PTGR1 RNF10 ZNF521 ESRP1 SLC22A3 SETBP1 ZC3H7B KRT4 CARF MRPS35 BCL11B PIAS2 SMG6 NFX1 TRIM29 ARHGEF12 CLOCK CUL3 LDLR ICE2 C2orf42 CNN2 GCN1 OXR1 PCSK5 KPNA3 MFN2 SS18 CARD6 FARSA QKI AMBRA1 NEK4 EHD2 ANKS1B PCNT B3GLCT ANXA1 USP22 METRNL ANKRD36 VWA8 GLI3 ITGA1 RMDN3 SPAG16 KPNB1 GMPS TBC1D9B PITPNB BACE2 GAB3 RNF168 AHNAK NR3C1 TNRC6A UBE3D ZBTB11 DCP1A ILF2 NUP153 MAST3 HDAC11 ZNF652 RANGAP1 CRIM1 PDIA4 ACADM TRAF6 PHTF1 DGKB PHF7 FAM114A2 SEC31A FOCAD CNOT11 DHX36 TRIM24 ELL2 ARHGEF28 ZSWIM6 KMT2E RINT1 ACAP2 ARHGAP32 GIGYF2 VANGL1 SLC25A24 IBTK TADA2A DERA PYGM KATNAL2 DNAJA4 POLR2A SNX25 SPEG FGD6 AKAP6 BCLAF3 NDUFS1 PPFIA1 IFI6 PRKDC DMTF1 TGFB1 BPTF SATB2 WDPCP UGGT1 ARHGAP17 DNAJC2 ADGRD1 UBR2 ARHGEF4 SAP130 TUT4 ITCH SPRR3 KLHL20 SEC63 RALBP1 LDB3 ZNF277 AXL SPICE1 SUPT20H DNAAF5 KDM4C LCAT CASP8AP2 TRIO SPATS2L MEF2D DENND5B FBXO31 ODR4 ITGB6 HSPA4 ZMYM5 UPF2 SBNO2 ZNF827 OGG1 ZC3H7A KCND3 FHOD3 ADAMTS17 MARCHF8 PPHLN1 RNF115 SLC7A6 LINS1 ZNFX1 SH3RF1 STAT3 SETDB2 CLIP1 NAGLU BTBD7 IFT38 NDUFB2 PELP1 OBSCN NUCB2 RPS6KB1 MAPK8 CBX7 SLC25A36 SETD5 TMEM181 RHOT1 DNAH14 PALS2 LTBP4 HIBADH RDX TBC1D4 EPRS1 RABGAP1 ATF6 VPS53 MTMR3 IGF2R PHF3 OTUD4 KAT6A ZNF470 STX12 HOOK2 NUDC POMT1 SRCAP GNB1 MYCBP2 APLF CIRBP SPINK5 TNPO1 RFX3 HP1BP3 LSM14A TMEM106B COL24A1 RELB CCSER2 PRR12 RANBP9 FBXO38 TTLL1 NF2 PCM1 PNN ZNF83 TIPARP RBL1 DIP2C EHBP1 CBFB AGAP1 ABHD2 RHEB SMTN METTL3 EGLN3 TRIP11 SLC1A4 SCLT1 GPATCH2L DUSP22 PPP1R12A MRPL22 SSBP2 SANBR ANAPC2 WDR49 LDLRAD3 HECTD4 PAPOLA PLD1 DYRK1A OXCT1 GAB1 NCOA3 SPG21 TP53BP1 PLEKHH2 ZNF514 CRY2 EVC2 RHBDD1 SIPA1L2 IDE DCAF17 ANKRD17 PSMB1 IL6ST BMP2K ZNF423 SELENOI SRRM2 UBN2 LMTK2 ALS2 SLC43A1 SUMF1 NSD1 OXNAD1 YPEL2 SDK1 PYGL MAMDC2 NAA60 CHD6 MYOCD SEMA4B REPS1 DYNC1H1 CFLAR LONP2 NR2C1 TYW1B PHACTR2 DNAJC5 VPS35 PACSIN2 STAU1 FBXW7 ARFGEF1 SULT2B1 PIK3C2A CCDC134 KHDRBS1 COPA JCAD TAMM41 PHLPP2 SLX4IP TMX4 ZNF91 FBXL5 FBRS COA1 DDX1 NBPF12 FBXO44 PRDM2 TIAM1 SNX13 ZNF701 PRKCB PPP2R5C SUPT16H ATF7IP PDIA6 TAGLN2 PHC3 TMEM59 ARL13B NPM1 CYP24A1 STXBP4 COQ10B IPO9 PPP2CB SLC30A6 FNBP4 IPO7 ZMYM4 PARN TAF2 UQCRC2 PUM2 ADGRE5 SBDS ZUP1 GLIS3 TET1 UXS1 LTBP1 PIK3CB PIGN CCZ1B NANS TMEM71 CD36 RPS6KC1 RIMS1 UBR1 ILRUN ZNF562 NFATC1 ZNF608 VRK2 METTL8 DHDDS DPF3 DPH7 EVI5 PCMTD1 DZIP3 AP2A2 ESYT2 EPN2 SOS2 VPS13C DYNC2I1 TLR5 HPF1 SDAD1 GRAMD4 SHANK2 AZIN1 SLIT2 MED13 PAFAH1B2 ORC4 HDAC5 LARP4 DCAF12 ESCO1 FAM13B GAS6 TOPBP1 MNT MAP2K4 ILKAP LRP5 PRUNE1 MED30 ANKRD26 PLEKHM1 ZNF532 SLC15A4 AUTS2 SPECC1 SACK1B CCDC91 EED SFMBT2 CAPRIN1 N4BP1 PGM5 SYTL3 POLD1 HACD1 SRBD1 UBR3 CLNS1A PPP2R1B SUZ12 ETFA EEA1 NUCB1 RBM33 GOLIM4 EMB UBE3A RNF19B VPS37A ATAD2 ZNF880 ERBIN PSMB5 ZZEF1 ANKRD36C ZHX3 XYLT1 SORBS1 TINAGL1 CORO1C DPP8 KITLG PSMA5 EIF4B FLNB ECSIT MAP3K5 LRCH1 SLTM DAP3 ZNF766 SCAP PEX6 TNRC6B NIPSNAP3A VPS35L THADA FGFR1 SLC38A1 TRIM25 MTCL1 SPTAN1 SYNE2 EFCAB13 CDC14B LUC7L3 ZNF484 P4HB TRERF1 UBXN4 FILIP1 GSK3B PPM1B GALK2 SETD2 PPA2 SLMAP APP ASH2L CHSY1 SLC9D1 FBXL17 CD99L2 PHLDB2 PIK3CA SYMPK PTPN12 MYO9A NFASC ZCCHC2 ASCC3 ABL2 FOXN3 CPEB3 CCDC126 PICALM SPATA7 EPHB4 CTBP1 CDC27 RBM39 EGLN1 WDR41 GRHL1 TDRD3 C1GALT1 PGAP3 NRAP NAPB DHX34 DNM1L STX5 RBM12 KMT2C STYXL1 IMMP2L TFDP2 TRPM7 PEX3 POGZ PPL TTL FAM120B ABCA5 RCL1 CSGALNACT2 RPA1 PRMT5 STX1A DSC3 CEP350 TMEM268 ZNF586 ARHGAP26 PCNX2 AGTPBP1 PKN1 RAB23 TASOR GATAD2A SSU72 GDI2 ATP13A1 CYP4F12 ANKIB1 FAM117B HDAC1 CBLC RAB11FIP1 MACF1 TAF15 CAMKMT GRIP1 SP140L ARF4 LPP RCAN3 TMTC2 CWF19L2 AGAP3 TTLL7 GRIK4 RO60 HYCC1 COL1A1 NUP214 SMARCC2 CUL5 MAP4K3 BROX BRF1 PHF20 PPP3CC PALLD BNC2 KIAA1958 SETD3 PLXNC1 MAPKAPK5 DRC8 ZDHHC8 WDR83 SKAP2 EXOSC1 KDM6A ARID2 COBLL1 CDS2 RUFY1 TRAF5 SF3B3 ACTR3 CHMP5 NR2F2 BCO2 EML1 ITGB1 CTDP1 IFT46 TMEM87B PLPBP SEPTIN2 SNRNP70 PSD3 ZBTB46 MAP1B FCHO2 CCDC102A FAM20B SMARCC1 PKD2 SDCCAG8 USP13 MIPOL1 PTBP3 MMP24OS SECISBP2 AFF4 PDS5A TSPAN15 TBC1D1 FCHSD2 CATSPERB SLC37A3 HAS2 ZNF585B ZNF208 VAMP3 TRIP12 COMMD1 TIMMDC1 EEF2K PPP1R9B MAP3K1 EIF2AK2 HIPK2 BRWD1 PPP2R3B AMD1 NPRL3 CERS6 GLG1 MRRF IL20RB STAM AGFG1 VPS13D DLG1 MIB1 SCFD1 UIMC1 GANAB TANK TBCK MAML3 ACYP2 PKP4 ITFG2 FBXO7 MYH7 SLC12A7 DMD HECTD1 PSMA7 AKAP12 ZC3H6 COL3A1 CSF2RB ELK4 PIAS1 C3 SPEN SEMA3C ZNF707 ZFY ACVR2A MECR CELSR1 TMEM40 CNOT2 USP34 COG7 SHANK3 GARS1 PIKFYVE ZNF133 COL6A1 TPCN1 PLXNA2 FKBP5 NMRAL1 KRT6B SLCO5A1 IKBKB ZNF346 NPEPPS GGA3 MLH3 CHPT1 PITPNM2 TMCC1 RYK NHSL1 BDP1 CCSER1 DENND1A RPH3AL NEB ZNF248 ZNF839 DYM AATF NAB1 FCSK SNRNP48 CD2AP SRSF4 NACC2 DFFB COQ8B EMC2 GARRE1 EYA1 PEAK1 HNRNPH3 AFF2 PHKB SNTB2 TMED2 HAGH SUGT1 ADARB1 NCOR1 GMIP UHRF2 SOCS7 FGD4 ZEB1 ANP32B NPAS2 DES KCTD3 SHROOM3 RAB7A ZNF462 PDE3A PDCD11 SPPL3 SLF2 FRMD4A ZNF250 PCDH7 PRDM5 AP3D1 UBE2K MIMS1 USP25 NCKAP1 CCDC88A BAZ1B ZBTB16 RPTOR DENND4C PALS1 ACBD6 SEPTIN10 MINDY3 KRABD5 BUD23 TXNDC11 TCF25 TOLLIP HIF1A STK39 PTMS TET2 CEP128 GON4L SCEL ASAP1 DNM2 ELF2 FBN1 EDIL3 PTPN4 GRHL2 KLHDC10 ATP9B MSH3 ZCCHC7 DNTTIP2 SYNPO SLC38A10 C1QBP ZFAND4 STAU2 CLIP4 CCT4 INPP5A RTN4 ABCC1 CNIH4 NBPF1 CCNY CD53 KPNA5 EPS15 ZNF148 TTC28 HYOU1 MITD1 CNN1 PDS5B UGP2 FGFR2 CSNK1G3 CCDC90B KCNB1 NIPSNAP2 ACAD10 ZNF81 CPXM2 STAG1 EDEM3 ABTB1 FANCB MTO1 CDK8 DOCK1 ABCA9 SMG1 CNOT1 KLHL2 BICRA UBE2D2 ZNF782 SPIDR TEX9 KIF16B IMPDH2 SMC3 TTC39C GLYR1 STK3 EVPL NMT1 MPRIP NUFIP2 GNB4 NCOA6 MRPL47 SWT1 STT3B OGA TMEM245 NAPG GABPB2 ZNF451 CMTM3 NBEAL1 MOCOS MBTPS1 CSTB ABCD3 ITGA7 DENND2A IL4R TARS2 PTPRG MORC3 RELL1 RABEPK RBPMS ITGAV SLC39A6 COL21A1 WASHC4 ZRANB1 TTC1 PTTG1IP NCBP3 QDPR RNGTT CCDC102B RILPL1 RIC3 SMARCA4 ASPH TFAP4 RAPGEF5 SCAF11 SLC11A2 DNAJB12 TBC1D19 USP48 CARM1 SPG11 ROCK1 SLC39A10 DLG5 FOXK2 TNFRSF21 XRRA1 NF1 USP45 NTRK2 COG3 CAPZA1 NFAT5 TRIM33 RAB3GAP1 PLCB1 PTGES3 PRKD3 PDE4D USP8 SLC9A6 MCTP2 FLNA MTUS1 SLC39A8 PTPRA IFFO1 MBOAT2 BRPF3 NUP54 STX6 TLR6 YTHDF1 DPY19L1 CAMK2G DCAF6 GSDMC ANKFY1 HNRNPC HLA-DRA ERN1 MFSD8 ELP2 PPP4R3A TSN MRPL2 CREBRF TMOD3 PPP1R12B FBXO30 VAPA FIP1L1 AFTPH LZIC RNF216 MTX2 MANBA PPP2R3A PLCL1 CDYL2 COL1A2 MYLK FKBP8 FBN2 SLC60A2 TPST1 SIRAL2 ZCCHC4 UBR5 RALY KLHL8 SPATA6 FRA10AC1 PUM1 TTN KANSL1L MFN1 CAMK1 LMBR1 LPAR3 NCKAP5 OGDH GPATCH2 FDFT1 RBM6 SLK USP31 ZNF292 POLR3GL ANKRA2 ALKBH5 PLCE1 FMNL2 IFNGR2 BBX MYOF ARID1A HM13 RAB18 CLK1 NTN1 ATF1 EXTL3 ATXN3 SP100 ARHGAP5 URI1 DHTKD1 NSMCE2 INTS2 NOP14 LRMDA LYST LIFR BARD1 HMCN1 ELMOD3 UQCC1 RBM5 PTPN13 STAMBPL1 AP2B1 ADCY5 ANO2 ARL8B CEBPZOS PLEKHM2 BBS7 SATB1 MPDZ STOX2 DDI2 MTMR14 ETV6 DNAI4 TMTC4 PHF21A BMPR1B MYO9B PMS1 NCOA1 MED4 MTRF1 GNA14 GRK3 CLEC16A ZMYND11 IQGAP1 SLC8A1 PPM1D CRTC2 PDE3B MAPKAP1 NFIB KDM1B CCDC9 ABCA10 ECE1 RAPGEF1 CACUL1 VRK1 MED13L AKAP11 HUWE1 SUCLG2 UTP18 PCDHGB6 CTBP2 PLCD4 CRPPA NEK9 SENP5 PANK3 CDC42 EFR3A EMSY ATG4C CLASP1 RNF149 DENND2B REV3L USP4 TSLIG1 PLEKHA5 PPP5C MRTFA PDCD4 YAP1 PTPRF UBE4B NSMCE4A EEF1AKMT1 CBFA2T2 SLC35F5 CUX1 TIMM23 DHX35 DEK PAN3 MED29 TNXB NCOA2 ATM GLB1 ANKLE2 LRRC37B TEAD1 FNIP1 KRT5 RNF19A NPAT PILRB EGFR MYH14 SFMBT1 NRXN3 UTRN RAB3D TANC1 SNX5 FOXO1 CEP70 CRKL DDX6 PCF11 SPAST NUP50 GMDS PCNP B3GALNT2 CMTM7 PLEKHO2 NRP2 RPS15A PKHD1L1 CD44 USP3 BTAF1 SHLD2 SDF4 VAPB NCOA4 APBB2 KRT13 RIN2 APPL1 ACSF3 METTL6 XRCC6 VIM RAD18 SHOC2 AKAP13 GLCCI1 TSEN2 LRRFIP1 NRDC RAB6A BRAF CKM MICAL3 FBXO9 GRB10 ARHGEF26 COL4A5 PPP4R1 ACSL3 ATP2B4 PAPPA2 KLHL3 BCAR3 ZBTB41 L3MBTL4 HPSE2 FRY ERC1 FAT1 CEP162 AUH GTF2I ZNF638 CARMIL1 MGST2 WAC MB NNT GOLPH3 ZNF891 LEPROTL1 CSE1L SP3 MIER1 FANCL PTK2 SACS CHD7 STK40 FAM169A DNAJC3 MAPK9 RNF24 ATP2C1 TRIM35 FASTKD1 TUBGCP3 WDR7 ZFPM2 TPM1 FOXN2 PSEN1 RHOBTB3 SLC12A2 EPB41L2 KCNN2 ARHGAP12 PCLO NUP188 ATXN2 ROCK2 PARD3 COL5A1 NAA25 POLR3C SIPA1L3 ARHGEF19 SIPA1L1 RUNX1 RNF38 SCARF1 NEDD4L RNASEH2B CDK5RAP2 NCOR2 SASH1 VASP ZNF841 MAN2A1 CNTROB ZFX SYNM SLC5A6 PDE5A FCGBP REXO4 TENT5A TOM1L2 SAMD4A EHMT2 BACH1 RREB1 ATXN7 RAPGEF2 UBAP2 UBAP2L SEC24B CTC1 WWC3 VPS50 PNRC1 DDX21 ETNK1 MAP3K4 CDC73 XPNPEP3 MLYCD CWC27 DCUN1D4 SETX SCN7A PDIA5 MCF2L2 SVIL ARMH3 KANSL1 GPBP1 TRDN UBXN7 PASK TMEM184B TASP1 CADM1 CNTLN NEIL3 RAB5A SIRT5 SEC22A UBQLN1 ARID1B RERE TCAF1 PARP4 CARNMT1 TBCD TUT7 TMTC1 CALD1 WDR37 FBXW4 HIVEP3 TULP4 LARP1B AAGAB DEPDC5 PFKP SMAD4 ERBB2 GUCY1A2 EXOC2 PATL1 SYNC DIAPH2 TGFBR3 TBC1D5 PAX3 HGSNAT C6orf136 CHST15 CEP192 NFATC3 SH3D19 CAST HIVEP1 RLF ADPGK STK33 SCAF8 PPP6R2 EML5 ADAMTS19 KANK3 ZNF398 PROCR MAML2 NSUN2 ADAMTS6 GTF3C1 DOCK6 EOGT ZFAT SERINC3 MBTD1 AKAP7 SLC2A12 MTR TRAPPC6B ME1 COPZ1 TNPO3 TBX5 MKLN1 COL15A1 PTBP2 PARD3B OSBPL2 ZNF525 STRN USP1 ATL2 EIF4E3 HNRNPAB TBC1D12 RC3H1 HABP4 FAM193B RPAP2 XKR9 XRN1 ANK3 ANKRD6 MYH11 PCCA GADL1 ATXN10 QSER1 KANK2 SLC30A7 OLA1 TERF2 SOBP OBSL1 CHD2 EPSTI1 OMA1 GOLGB1 SMIM14 BOK CYP2U1 NUP98 NAXD RAB31 ANO5 RBBP8 BTBD10 HTT ATP5PD MCU SAR1A ERCC6L2 PUS7 PECAM1 UNC13B PIGK RPRD1B TDRD5 CPSF6 ERI3 SLC25A26 HELQ CHD9 ZNF518A VCL ZNF124 MEIS3 KCNMA1 CDYL SLCO4A1 PCED1B FAM168B AKAP9 LAX1 FAM120A RAB3IP MTHFD2L NFATC2 CCT2 ASXL2 PRUNE2 CTNNA1 ARFGEF2 DIPK2A PPARGC1A RANBP2 COL12A1 HELZ RSF1 ITGA2 AXIN1 GPSM2 WDR20 TAOK3 PPP1R21 PIP5K1C SHKBP1 DOP1B VRK3 KLHDC4 CCDC14 UBA52 MARK4 NEK1 DOCK11 ZKSCAN1 KDM4B SMAD5 ZNF407 EXOC6B TACC1 PRMT3 PSME3IP1 HECW2 CAP2 NEMF RNPEP DCLK2 MGA TMEM128 TMEM116 SLAIN2 SUCO TAB2 XPO6 RICTOR HERC2 BMP1 JPH2 LPAR1 PTPN22 CCDC158 FAM185A SAFB2 TRPC6 ELP3 PDLIM5 LAMA5 IGF1R MYO1A CDC42SE2 NUP43 ERGIC2 GAK TTC39B CDC42BPB SH3GLB1 SMAD2 ELF1 DEF6 CASK USP28 EMILIN2 BRWD3 TP63 RNF169 ZNF609 XPO1 DGKD COL6A2 PDLIM3 PDHX SIN3A ABCA3 SCMH1 ZNF362 PPP6R1 AKT2 WSB1 EPB41L5 CC2D1A ZNF418 HGS SENP6 TIA1 PLOD2 UBAC2 SNX14 N4BP2L2 INTU RARS1 ATP7A ZDHHC21 CCDC138 EARS2 RANBP17 IFT43 FARSB CDK13 GLS EHMT1 GUCY1A1 BOC HDAC4 TOP6BL MAPK6 TRRAP CD109 SCAMP1 ZC3H18 AFAP1 FTO NDUFA10 LDAH SCYL2 TBC1D31 CPSF2 BRD10 PDZRN3 MUC16 LRP6 GOLGA4 PLCG2 ARHGAP10 CSPP1 CAMLG KDM8 SYNE1 PAK2 CHD1L EZH1 EEFSEC RPS6KA5 MYO10 RAD23B PHF12 MCCC1 CACHD1 PKN2 ITPKC CANX COP1 MND1 IFT172 FKBP3 TRIM11 CATSPERE BBS9 LPGAT1 UGGT2 TNIK SHPRH ZNF236 SLC25A16 ZNF516 ATXN1 FN1 AMOTL1 ACACB TLK1 SNRK GPR161 UBE2G1 CHN1 NID1 ZBTB44 TBC1D32 DHRS3 UMPS BMPR2 CEP85L CBL UBE3C PATJ UBXN2A R3HDM1 PPP1R13L DYNC1LI2 RUSC2 AEBP2 IPO11 LRCH3 RUNX1T1 XRN2 PDXK BIRC6 TASOR2 ZC3H14 COPZ2 IMPA2 RAB3GAP2 CIZ1 BANP CHST12 CDK17 PDK1 TCFL5 HPS5 CREBBP H1-3 PCNX1 ZNF544 ARHGEF10L COL5A3 CEP112 USP33 PXYLP1 VPS37C WASHC3 KIAA0319L DUSP16 ZNF483 ZNF808 KRIT1 MARVELD2 TMEM138 TXNL4B SMARCA5 SERPINB1 NDRG3 ZNF800 LRBA LAPTM4B SOX13 RAD9B MYO19 FOXP1 MAP4 RBM23 FER INTS6L ATP11B CAMSAP1 GABPB1 TJP1 ZBED4 HIF3A EXOC5 EIF3B PLEKHM3 SH3PXD2A TFEC RIPK1 C1orf116 RNF138 VPS8 SPAG9 ZNF823 MAN1A2 ATP5F1C ZDHHC20 STRN3 ZSWIM7 TRUB1 VMP1 AKT3 ANKRD13C COG2 FGGY TNRC6C GRHPR MBD2 MID2 MSRB3 ERICH1 AMY2B SUPT5H CCDC40 CLASP2 RSRC1 KIFAP3 ZFYVE26 GSE1 MMP28 AP1G1 TMEM131L REPS2 MBNL1 STEAP2 PLA2G4A CGNL1 LBR EIF3I RAD54L2 PI4KA KIF23 RYR2 FAT3 NFKB1 ZZZ3 R3HCC1L AFF1 FBF1 ANXA7 NUMB ZDBF2 SLC9A8 UBA2 DST ANKAR PPP2R5A TMEM135 POLB CHD4 RSL1D1 KDM1A PTP4A2 TGS1 PALB2 ECPAS PARG HERPUD2 ZCCHC8 PHF8 FUT8 RNF13 GOSR1 MYH9 USP7 KLHL24 VCAN CELF1 PLPP1 SEC62 MTCL2 ENGASE SYNCRIP ASH1L MPHOSPH8 TMEM165 SDHA ANKRD12 DYNC2H1 SYPL1 TOP1 FARP2 TBCEL GTF2E1 LCOR ZBTB35 PTPRM TPM4 FOXJ3 TM7SF3 ASXL1 ZNF430 PDE8A PI4KB CCDC7 CPLANE1 STIL MTSS1 MTA3 CACNA1C NSD3 TSNARE1 SEPTIN9 DDR1 ANKRD11 POMZP3 HNRNPM ANKRD44 KIF5B LETMD1 SAV1 SND1 CCDC66 CACNA2D1 ZC3H12C GTPBP10 HECTD2 MDN1 USP32 EIF4G3 HERC1 GPBP1L1 CNOT6L ATRNL1 DROSHA HIKESHI MCTP1 SMO ZCCHC14 NOLC1 SGPL1 TFPI TTBK2 LRR1 PPP6R3 PRICKLE2 DDX17 PHACTR4 DNAAF11
